Paper: PMC11605992
Source: Rummagene, which extracts columns of genes from supplementary tables. Genes are given as human symbols even where the study used another organism, and not in the table's order.

Column: 10020_2024_Article_1005.nxml-Table_2-Gene_Human
Genes (7): MIF IL17A STAT3 XBP1 ATF6 ATF4 RORC
